Paper: PMC11664316
Gene lists read by software from the paper's tables and supplementary files (Rummagene). Names were converted to human gene symbols, whatever the organism studied; row order is not kept.

Column: CAM4-13-e70532-s001.docx-0-Supplemental_Table_1_Genes_and_fusion_genes_in_the_Panel_of_our_study
Genes (8): U2AF1, IDH2, MET, ROS1, PBX1, AKT1, CCND1, EGFR

Column: CAM4-13-e70532-s001.docx-0-Supplemental_Table_1_Genes_and_fusion_genes_in_the_Panel_of_our_study_1
Genes (7): PIK3CA, SMAD6, ERBB2, CD36, MITF, ALK, KIT

Column: CAM4-13-e70532-s001.docx-0-Supplemental_Table_1_Genes_and_fusion_genes_in_the_Panel_of_our_study_2
Genes (7): NOTCH1, CDKN2A, SMO, ERBB3, PIK3CD, KRAS, ARAF

Column: CAM4-13-e70532-s001.docx-0-Supplemental_Table_1_Genes_and_fusion_genes_in_the_Panel_of_our_study_3
Genes (7): SOX2, CSF1R, MAP2K1, NRAS, FGFR1, ASXL1, PTEN

Column: CAM4-13-e70532-s001.docx-0-Supplemental_Table_1_Genes_and_fusion_genes_in_the_Panel_of_our_study_4
Genes (7): NTRK1, RAF1, TP53, BRAF, FGFR2, MAP2K2, CSF3R

Column: CAM4-13-e70532-s001.docx-0-Supplemental_Table_1_Genes_and_fusion_genes_in_the_Panel_of_our_study_5
Genes (7): TSC1, RET, MAP3K1, PDGFRA, HRAS, DDR2, CBL
